Paper: PMC13336880
Source: Rummagene, which extracts columns of genes from supplementary tables. Genes are given as human symbols even where the study used another organism, and not in the table's order.

Column: ADVS-9999-e76310-s001.pdf-0-Name; ADVS-13-e76310-s002.pdf-0-Name
Genes (6): ZNF410, DNTTIP1, NR1I2, ZNF610, ZNF827, MAFK
